Paper: PMC8502824
Source: Rummagene, which extracts columns of genes from supplementary tables. Genes are given as human symbols even where the study used another organism, and not in the table's order.

Column: fphar-12-746107.nxml--Gene
Caption: upregulated two time, whereas 37 phosphorylated peptides were downregulated 0.5 times. As shown in **Table 1**  Different phosphorylated proteins in FF + collagen-vs collagen-treated plateletsROCK1ROCK2RASGRP2VASPPTPN12FYB1SKAP2RAP1GAP2GSK3BPTPRJPRKCQARHGAP1CAMK1MTM1PRKD2TBXA2RGRK5ARHGEF7SH3KBP1STK10HSPB1ARHGAP6RASA3
Genes (23): ARHGAP1 ARHGAP6 ARHGEF7 CAMK1 FYB1 GRK5 GSK3B HSPB1 MTM1 PRKCQ PRKD2 PTPN12 PTPRJ RAP1GAP2 RASA3 RASGRP2 ROCK1 ROCK2 SH3KBP1 SKAP2 STK10 TBXA2R VASP

Column: Table3.xlsx-Sheet1-Unnamed_2
Caption: Click here for additional data file
Genes (148): AAK1 ABLIM3 ADRA2A AGTPBP1 ALS2 APOE ARFGAP2 ARHGAP18 ARHGAP32 ARHGAP6 ARHGEF2 ATG9A ATP8A1 AVPR1A BIN2 BLTP1 C1orf116 CALD1 CC2D1B CCND3 CD84 CDC42BPA CDS2 CLEC16A CNST CPEB4 CUL4A CUX1 CYLD DAPK2 DBNL DDX3X DENND2C DENND4C DIAPH1 DNAJC6 DTX3L DYNC1H1 EGF EIF2A F13A1 FCER1G FERMT3 FGA FNBP1L FRMD4B FRYL FSCN1 FYB1 GAS2L1 GRAP2 HDAC6 HTT IL1RAP INF2 INPP5D INPPL1 IRS1 ITPR1 JCAD KIAA0930 KIF1B LBR LENG1 LIMA1 LMNA LSR MACF1 MAP3K2 MCF2L MOB1A MPL MTMR12 MTMR14 MYH9 MYO1E NEK9 NF2 NSFL1C OSBPL11 OXR1 OXSR1 PAK2 PANK4 PARVB PDCD4 PF4 PHLDB1 PI4KA PLCG2 PLPP7 PLXNB3 PPFIA1 PPP1R3E PRKAB2 PROSER2 PSD3 PTPN18 R3HDM2 RAB2B RAB30 RAB8B RADIL RAP1GAP2 RBM17 REPS2 RIPOR3 SAMD14 SCARF1 SCFD1 SCYL1 SEC14L5 SHANK3 SHKBP1 SLA2 SMIM1 SNCA SNRK SOS1 SPECC1 SPTB SSH1 STBD1 STIM1 STK10 STX11 STXBP5 SVIL TAOK1 TBK1 TBXA2R TCP11L1 TLN1 TMEM163 TMIGD2 TRPM7 TSPAN32 UBE2O UBE2Z UBE3C USP24 VAMP8 VAV1 WASHC2A WASHC2C WDR37 ZC3HAV1 ZNF185

Column: Table2.xlsx-Sheet1-Unnamed_2
Caption: Click here for additional data file
Genes (87): ABI1 ADAM10 ADD1 AFAP1 AKR7A2 ANK1 ARHGAP1 ARHGAP6 ARHGEF7 ARPC5 BIN2 C2CD5 CALD1 CAMK1 CARMIL1 CASS4 CD2AP CLDN3 CTTN CXCR4 DBNL DMTN EFNB1 F2RL3 FHOD1 FLNA FYB1 GRK5 GSK3B HSPB1 HYCC1 IRAG1 KALRN KIF2A MBP MFSD2B MTM1 MYCT1 NEXN NRBP1 NSFL1C PDAP1 PDZD8 PHKA2 PRKCQ PRKD2 PSEN2 PTPN12 PTPRJ PURB RAB4B RAP1GAP2 RASA3 RASGRP2 RGS18 ROCK1 ROCK2 RTN1 SEC22B SEPTIN6 SEPTIN7 SH3KBP1 SKAP2 SLAIN2 SNCA SPAST SPN STIM1 STK10 STXBP5 SYTL4 TAGLN2 TBXA2R TC2N TLN1 TMEM179B TRIO TRIP10 TSC22D4 UFD1 VAMP3 VASP VCL VPS26B WDR37 WIPF1 XPR1

Column: Table1.xlsx-Sheet1-Unnamed_2
Caption: Click here for additional data file
Genes (68): A1BG ABHD4 ALCAM ALG10B ARHGEF6 ARPP19 ATG3 BABAM1 BAG2 BDH1 C9 CAMK2D CFB CFH DDRGK1 DOCK7 ECM1 EIF3H ELOVL7 F2 FCER1G FPGT GHDC GNPDA2 GPD1L H2AC20 HACD3 HNRNPD IGFBP2 ITCH ITIH4 LDAH LIN7C LOXL3 MGMT MGST3 MICOS13 MT-CO3 MTMR2 NDUFB6 NID2 NUBP1 OGT PANK4 PAXX PDGFB PLCB4 PLEKHO1 PLG PROS1 PTGES2 RAB27A RAB5A RABEP1 REEP5 RNF114 SCPEP1 SCRN2 SELENOI SLC25A10 SPRYD7 TIMP1 TRAPPC8 TUBA1A UFM1 WIPI2 XRN1 YARS2
